Gene lists read by software from the paper's tables and supplementary files (Rummagene). Names were converted to human gene symbols, whatever the organism studied; row order is not kept.

Genes (65): MUC7, ADCY2, AURKA, RAB15, HMGCS1, CXADR, TCN2, DSCC1, TTC3, ALDOC, ABLIM1, CCNF, TXNRD3, ZXDC, FHOD3, MGP, IGFBP3, MARCHF3, DCPH1, SERGEF, SLC37A1, ALDH9A1, IGF1, PLAAT3, RRH, TM6SF1, LIMS2, AMPD3, MAFF, KIF2C, ADM, ABCA1, ANO2, RASGRP1, DENND2D, IFI30, PROM1, ESPL1, PSRC1, PRODH, MICAL2, PLS1, CEACAM1, ENTPD1, SPAG4, GTSE1, UBE2C, BNIP3, ERG, TPD52, PDGFC, EEF1A2, ABHD6, HJURP, NIBAN1, SERPINF1, KIF15, BLVRB, NUP210, KIF23, CSRP2, BTG3, NRN1, HOMER2, DDT
Column: 1475-2867-13-78-S2.xls-All_Details_UP-Symbol; 1475-2867-13-78-S2.xls-for_Table-Unnamed_1
Caption: The list of all differentially expressed genes is provided as additional file (Additional files **2**)  Additional file 2Results of gene expression profiling. Table shows significantly (p ≤ 0.001) upregulated genes (>1.3-fold) compared to CD133- D10 cells. FC = fold change of up-regulation; RefSeq = References to multiple sequences; ChrLoc = chromosomal location. The gene CEACAM1 is provided as a triplet, the genes ENTPD and TPD52 as duplicates, respectively  Click here for file

Genes (45): BCL2A1, NOL3, DLK1, TNC, QKI, PEG10, SCG2, SSX1, CXCR4, KLHL11, EDNRB, CBLB, FJX1, P3H3, BCHE, GOLM1, STAC, SLC1A5, RAB40B, CITED1, RPL17, EYA2, PLK2, SLC43A1, RABEPK, CHI3L2, EIF4E2, FLNA, CINP, ARMC9, SLC7A11, LGALS1, RAPGEF5, LSAMP, SPOCK1, PTPRD, CAV1, TIMP1, JAM3, AHNAK, PGBD5, WIPF1, SLC27A3, SGK1, SERPINH1
Column: 1475-2867-13-78-S3.xls-All_Details_Down-Gene_Symbol; 1475-2867-13-78-S3.xls-for_Table-Unnamed_2
Caption: processing and statistical analysis using Fisher’s ANOVA, 68 up- and 46 downregulated genes in CD1**3**  Additional file 3Results of gene expression profiling. Table shows significantyl (p ≤ 0.001) down-regulated genes (>1.3-fold) compared to CD133- D10 cells. FC = fold change of up-regulation; RefSeq = References to multiple sequences; ChrLoc = chromosomal location  Click here for file

Paper: PMC3765139
